Paper: PMC8565039
Source: Rummagene, which extracts columns of genes from supplementary tables. Genes are given as human symbols even where the study used another organism, and not in the table's order.

Column: 13020_2021_497_MOESM1_ESM.doc-0-Table_S1_Gene_list_of_the_Growth_factor_and_chemokine_antibody_array_1
Caption: The AAM-GF-3-8, QAM-CHE-**1**  Additional file 1: Table S1. Gene list of the Growth factor and chemokine antibody array
Genes (16): EGF IGFBP5 IGFBP6 IGFBP3 KITLG IL7 TGFB1 PGF CSF3 IGF2 VEGFD IGF1 FGF7 HGF VEGFA IL2

Column: 13020_2021_497_MOESM1_ESM.doc-0-Table_S1_Gene_list_of_the_Growth_factor_and_chemokine_antibody_array_2
Caption: The AAM-GF-3-8, QAM-CHE-**1**  Additional file 1: Table S1. Gene list of the Growth factor and chemokine antibody array
Genes (14): CXCL13 CCL20 CXCL11 CCL2 CCL21 CCL5 CCL19 CXCL9 CCL17 CCL25 PF4 CALCA CCL27 CXCL16
